Gene lists read by software from the paper's tables and supplementary files (Rummagene). Names were converted to human gene symbols, whatever the organism studied; row order is not kept.

Genes (5): IL1B, IL37, IL6, MMP2, MMP9
Column: MI2020-1069563.nxml--Genes
Caption: Master Reagent Kit (Roche, Germany). The primers used in this study are listed in **Table 2**  Characteristic of primersIL-1βIL-6TNF-αIL-37MMP2MMP9β-Actin

Paper: PMC7369678
